Paper: PMC12040500
Source: Rummagene, which extracts columns of genes from supplementary tables. Genes are given as human symbols even where the study used another organism, and not in the table's order.

Column: ACN3-12-701.nxml-Table_2-Annotated_gene
Genes (6): B4GALT5, DIP2C, POLE, SPATA13, TRIO, ZDHHC20
